Paper: PMC7131892 (part 198 of 222)
Gene lists read by software from the paper's tables and supplementary files (Rummagene). Names were converted to human gene symbols, whatever the organism studied; row order is not kept.

Column: NIHMS1554664-supplement-Sup_DataSet_6.xlsx-Go_Neuron_MDD-Unnamed_149
Genes (36): ABL2, ADCYAP1, ADGRB1, ATP13A4, ATXN2L, CDK5, CEMIP2, CFAP418, CLEC7A, CNTRL, CRHR1, DLX2, DNAH7, DNM1, EEF1AKMT2, FPGS, GPR62, GSTA1, IFT54, ILDR1, LEP, LPL, PKD1L1, PKHD1, POLR2K, PRKCA, PRKDC, RELN, SCN2A, SCN2B, SORCS3, TPCN2, TRIM21, TYSND1, UCN, USP4

Column: NIHMS1554664-supplement-Sup_DataSet_6.xlsx-Go_Neuron_MDD-Unnamed_150
Genes (35): ADGRB3, ANTXR2, ARRB2, ATF2, BAAT, C8A, CXXC1, DYNC2I2, EPHA5, GRIK3, GRIN2A, GSTA2, HYDIN, JPH2, KCNE2, KIF4B, LPAR3, LSM3, MUCL1, NCS1, NEK6, NF1, NTAN1, OSR1, PCMTD2, PRKACG, SCN7A, SLC8A1, SNX19, TRIM22, TRPV5, UCP2, UCP3, UHRF2, WDR48

Column: NIHMS1554664-supplement-Sup_DataSet_6.xlsx-Go_Neuron_MDD-Unnamed_151
Genes (35): ABHD14A-ACY1, ARHGDIA, ARID3A, BPHL, BSN, CELF1, CFAP46, CLIC6, CRHBP, CSKMT, DNAAF4, DNAL1, DTX3L, DZIP1L, ENY2, GRIN2A, HEY2, HTD2, INPPL1, ITPR1, KCNG2, KCTD16, LRRC8A, MCRIP2, MMP14, PDGFA, PRKAA1, RELA, RNF20, SLC6A1, TAMM41, TESK1, TMEM175, UCP2, VPS4B

Column: NIHMS1554664-supplement-Sup_DataSet_6.xlsx-Go_Neuron_MDD-Unnamed_152
Genes (32): AGT, CACNA2D4, CALM3, CHEK1, DCP2, DNAH3, EGFR, GAP43, HSPBP1, KCNC1, KCTD16, KCTD8, METRNL, NARS2, NRG1, NSUN6, NTRK1, PCGF6, PLS1, PRSS12, PTPN11, RHBDL2, SH3GL2, SPCS1, STAC, TBCD, TCP1, TLR3, TNFSF11, TRPC6, TSC1, VAX2

Column: NIHMS1554664-supplement-Sup_DataSet_6.xlsx-Go_Neuron_MDD-Unnamed_153
Genes (34): ADAM23, ATP1B2, C1QC, CACNA1C, CDYL, CEP19, CFAP157, CHRNB2, CRH, DVL1, DYNLL2, EDEM1, EGLN1, ERBB2, FXYD6, INPP5F, KAT6B, KCTD8, KIT, KMT2B, KYAT3, MAP9, MASTL, MSH6, MUC13, NRXN1, PIK3R1, PTK2B, RBM4, RXRA, SERP1, STEAP1, TCIM, VWA2

Column: NIHMS1554664-supplement-Sup_DataSet_6.xlsx-Go_Neuron_MDD-Unnamed_154
Genes (33): ABAT, BBS1, BRPF1, C1R, CEP89, CETN1, CFAP206, CHMP4C, CHRNA10, CNMD, DGKI, EVI5L, FBN1, FXYD2, GFRA3, GRIK2, GRIN2C, HPCA, KCNA6, LIG4, MUC5AC, NEK8, P2RX2, PDE4B, PHF13, PSMD14, PUM1, RAB11FIP2, SLC3A1, SMARCA5, SYBU, TARDBP, TLR10

Column: NIHMS1554664-supplement-Sup_DataSet_6.xlsx-Go_Neuron_MDD-Unnamed_155
Genes (32): ACE, ADGRB2, ANKS1B, ANO4, ARHGEF19, ASNSD1, BMP8A, BRAF, CLCA2, CRY2, DCTN2, EIF3A, ELK4, GLUD1, GNA12, GPSM2, HCN1, HDAC1, HNRNPU, KCNA5, KCNK4, LSM1, PCSK4, PIRT, PRKCB, RNF138, SHANK1, SHANK2, SPRY2, TLR1, TMEM184A, VWC2

Column: NIHMS1554664-supplement-Sup_DataSet_6.xlsx-Go_Neuron_MDD-Unnamed_156
Genes (32): ACTA2, ADAMTS13, ADRA2C, ASH1L, CACNG6, CALHM2, CIART, CKAP5, DHRS3, GCA, GHSR, GPNMB, GPSM2, GRM7, HSF1, KCNJ1, LMTK2, MARCHF8, MOV10, NDEL1, PCLO, PI4KA, PINK1, PPA2, SEPTIN7, SHANK2, SNX30, TCF7L2, TLR6, UBQLN1, XCL1, ZC3H12D

Column: NIHMS1554664-supplement-Sup_DataSet_6.xlsx-Go_Neuron_MDD-Unnamed_157
Genes (32): AMN, C1QTNF12, CARD11, CHRNA1, CNOT8, CRK, DISC1, DNAI1, DRD2, EXD1, GABRA2, GIP, GPER1, HTRA2, IL6, INHBA, INS, LRRC38, MAGI2, MAP3K7, MAPT, NRBF2, PCSK7, RBBP6, SFPQ, SUFU, TRAF6, TRPM4, UNC119B, XCL2, YARS2, ZBTB7B

Column: NIHMS1554664-supplement-Sup_DataSet_6.xlsx-Go_Neuron_MDD-Unnamed_158
Genes (31): AMFR, ATAD2, CALD1, CDK5, CFAP36, CRTC2, EFNA5, GATA4, GLRX3, GRIN3A, ITGAV, ITPR2, KCNE4, KCNT2, MUC20, NOD2, NR5A2, ODF2L, OMA1, PKDREJ, PRR5L, RAB8B, RGS5, SAMD4B, SH2D5, SIDT2, ST14, TMEM107, TPH2, TRPV2, USP34

Column: NIHMS1554664-supplement-Sup_DataSet_6.xlsx-Go_Neuron_MDD-Unnamed_159
Genes (31): ACVR1C, ADAR, ADRA2A, ADRB3, AMDHD1, ARID1A, BBS9, CCNY, CD247, EDC3, FER, GRID2, GRM7, HEPACAM, HPS6, IFT122, IL10, ITPR2, LACRT, LMBRD1, LRRC52, NCSTN, NRXN1, PIP5K1A, PLA2G6, PROC, SLC34A1, SLC40A1, TAF6L, UBE2N, UBE2Q1

Column: NIHMS1554664-supplement-Sup_DataSet_6.xlsx-Go_Neuron_MDD-Unnamed_160
Genes (31): BBS10, CAPN2, CD3E, CDK5RAP3, CENPF, DNAI1, GFRA1, GIPC1, GRM5, HCN4, HDAC2, ITPR1, KCNF1, KCNK13, KLF4, MDM2, PAK2, PDIA3, PFKFB2, PKP4, RBBP4, RFX6, RHO, RPS6KA4, SDSL, SLC6A6, SRC, TDRD6, TPSG1, TSC1, ZNF385A

Column: NIHMS1554664-supplement-Sup_DataSet_6.xlsx-Go_Neuron_MDD-Unnamed_161
Genes (30): C1QBP, CACNA1C, COL10A1, COL13A1, DIRAS3, FGD6, GRIA4, IFT81, INHA, IQSEC1, IRS1, KCNC3, KCNJ3, KLRC2, MUC16, NDEL1, NIBAN2, NMT2, PAPPA2, PRKAA2, PRKN, RC3H1, SHANK2, SLC9B1, STAG1, TDRKH, TRPC3, TRPV1, UBXN6, WARS1

Column: NIHMS1554664-supplement-Sup_DataSet_6.xlsx-Go_Neuron_MDD-Unnamed_162
Genes (31): CATSPER3, CD320, CDK2, CEP97, CHUK, CTSS, DAB2IP, DDX28, DLGAP2, DNAJB2, EDN3, FARP1, GABRG1, HDAC5, HDC, IRS2, KMT2A, MTMR6, MYSM1, NF1, NPLOC4, PARD6B, PCSK9, RBM15, SLC25A4, SLC6A11, SLC9B2, STIM1, STXBP5L, TAL1, TMEM59

Column: NIHMS1554664-supplement-Sup_DataSet_6.xlsx-Go_Neuron_MDD-Unnamed_163
Genes (31): ADRB2, ARFGEF2, CALCOCO2, CEP63, CNGA4, CTNND1, DPY30, DUSP3, EEF1AKMT3, ELAVL4, ENPP2, ERO1A, G6PC2, GABRB1, GCSH, GFI1, HHIP, HMGN3, IHH, ITGA1, JAKMIP1, KCNH5, KCNJ11, MEX3B, PARK7, PRRT2, RAB4A, SCN3A, SLIT2, SOX4, TBK1

Column: NIHMS1554664-supplement-Sup_DataSet_6.xlsx-Go_Neuron_MDD-Unnamed_164
Genes (31): ABHD6, ARC, ATP1A4, BCL2L11, CACNA1A, DAB2IP, DEFB1, DNAH8, DPP4, DPY30, EIF4ENIF1, EN1, EPHA5, FGFBP1, FOXO3, H3-3A, IFI16, IL1B, KCNJ16, KIF5C, NTRK1, PARM1, PFKM, PLA2G1B, PRKAR1A, RP1L1, SHISA9, SLC24A4, STIL, STING1, UCHL5

Column: NIHMS1554664-supplement-Sup_DataSet_6.xlsx-Go_Neuron_MDD-Unnamed_165
Genes (31): AZIN2, B9D2, CACNA1E, CACNA2D1, CD3E, CHRM1, CPA3, ECE1, FPR2, GJA1, GRAP, GRIK2, GRK4, HPGDS, HSF1, IFI16, IL10RB, IL33, MAP2K6, MTOR, MUC6, PAX8, PCSK9, PRKACG, SATB2, SEPTIN9, SLC41A1, SMARCAD1, SULF1, TBCK, TTYH2

Column: NIHMS1554664-supplement-Sup_DataSet_6.xlsx-Go_Neuron_MDD-Unnamed_166
Genes (31): ADRB2, AK8, AKT1S1, APH1A, BMP6, BMPR2, CACNA1A, CLEC3B, FOXA2, IWS1, JPH3, LYN, MAP2K5, MKKS, MLH3, MYH2, PIM3, RAC3, RASA1, RNF144B, SFTPA2, SLA, SLC25A33, SLC39A11, SOCS1, STXBP5, TARS2, TMEM17, UCN, ZC3H12A, ZPR1

Column: NIHMS1554664-supplement-Sup_DataSet_6.xlsx-Go_Neuron_MDD-Unnamed_167
Genes (31): AGBL2, ALCAM, ARHGAP26, ASIC3, ATP13A3, CCND1, CD14, DNMT3A, ESPN, F3, FAM3D, GNA14, GRIA1, GRIN2B, HAND2, HCN1, ID1, MELTF, MUC1, NAPB, OAZ3, PRKCA, PRNP, RDX, RYBP, SHISA9, SNIP1, THBS1, TRIP10, TRPM2, ZFP36L1

Column: NIHMS1554664-supplement-Sup_DataSet_6.xlsx-Go_Neuron_MDD-Unnamed_168
Genes (28): ARL2, ATAD2B, ATXN7, BFSP1, CACNG8, CARTPT, CBL, CCDC68, CD8B, CTSD, DYNLRB1, EMILIN1, FFAR2, GNAQ, HSBP1, IRF7, KCNMA1, KCNV1, KLF11, MAPT, PNPT1, POLR2H, PRSS12, PYCR2, SHTN1, SLC16A1, TRPM1, ZNF804A

Column: NIHMS1554664-supplement-Sup_DataSet_6.xlsx-Go_Neuron_MDD-Unnamed_169
Genes (29): BEST4, CASP3, CD300LF, CEP250, COLEC11, CSF2, DOC2B, DSTN, DYNC2H1, FFAR1, FGF2, GADL1, GPR22, H2AZ1, HELLS, HNRNPD, KCNS2, KIF5B, MCU, MICU2, MMUT, NANOS3, P2RX4, PIRT, PITPNM1, RAB8A, TIAM1, UCN, WASHC2C

Column: NIHMS1554664-supplement-Sup_DataSet_6.xlsx-Go_Neuron_MDD-Unnamed_170
Genes (28): AMT, ANXA3, ARHGAP18, BBS7, C2CD3, CACNA1D, CACNB2, COMMD1, DNAJB13, DTX3L, DYNLRB1, ENY2, FEZ2, GRIK2, KCNA10, KCNH3, KLKB1, LRRC70, MMP8, NANOS2, NR1D1, PDCD6, RELA, TERT, TIAM1, TRPV4, TUBGCP3, WIPI2

Column: NIHMS1554664-supplement-Sup_DataSet_6.xlsx-Go_Neuron_MDD-Unnamed_171
Genes (28): ACVRL1, ATG14, CACNA2D3, CDK5R2, CIBAR1, CNOT6L, CREBRF, DLGAP5, ENOPH1, ESRRA, ESYT3, FOXM1, GOLIM4, KCNC2, KCNMB4, KDM1B, KDM3B, KIF5C, LYN, PNRC2, RAB11FIP1, RHOT1, SHH, SPCS2, TIAM2, TLR5, TMCO1, YEATS2

Column: NIHMS1554664-supplement-Sup_DataSet_6.xlsx-Go_Neuron_MDD-Unnamed_172
Genes (27): BHMT, CANX, CDKN1B, CELA1, DAG1, DDX21, DMBT1, DYNC2I1, EGF, EGR1, EPHA1, FXN, GABRB3, GHRL, KCNH1, KCNJ6, KCNK1, LPAR3, MARCHF3, MEAF6, MITD1, OXR1, PARVB, PNKD, SEPTIN2, TDRD7, USP35

Column: NIHMS1554664-supplement-Sup_DataSet_6.xlsx-Go_Neuron_MDD-Unnamed_173
Genes (27): ADGB, ADORA2A, ARHGAP1, AUNIP, BAP1, CACNA1D, CDK5, FBF1, GAP43, KCNJ15, KCNN3, MAP1LC3C, METTL3, NCAPH, NCF1, NTRK2, PCYOX1L, PRICKLE1, PRSS37, PTPN6, SCN3B, SLC41A2, SMARCC1, TCTN2, TRAF2, TREML4, WARS1

Column: NIHMS1554664-supplement-Sup_DataSet_6.xlsx-Go_Neuron_MDD-Unnamed_174
Genes (26): DAG1, FARS2, FXN, GNAI1, HCN3, HTR3A, KCNB1, LIF, ODAD2, PML, PRKAB1, PRKCD, RSU1, S100A14, SCN2A, SCUBE1, STOML2, TAF1D, TMEM9B, TMTC3, TNFAIP3, TSHZ3, UBR4, UCP3, WDR5, YTHDF2

Column: NIHMS1554664-supplement-Sup_DataSet_6.xlsx-Go_Neuron_MDD-Unnamed_175
Genes (27): AKAP9, CARMIL2, CATSPER2, CNGA3, CNOT7, CNTNAP2, DET1, GIP, HMGB1, IFT70B, KCNE2, MKLN1, MMUT, PDPK1, PLEKHF2, PMPCA, RGS10, RNF168, RNF2, SASH1, SCN7A, SMAD3, STRBP, UCHL3, UCP2, UMOD, VGF

Column: NIHMS1554664-supplement-Sup_DataSet_6.xlsx-Go_Neuron_MDD-Unnamed_176
Genes (27): ARFGAP2, ARL13B, CADM2, CASP7, CLIC6, FBXO5, FOXC2, FURIN, GAD1, GNAI1, IGF2, KALRN, LGSN, MYOCD, MYOG, RACGAP1, RUFY1, SCN1A, SCNN1G, SENP5, SLC31A2, SLITRK5, SYT5, TOP1, WDR5B, WDR82, XRCC6

Column: NIHMS1554664-supplement-Sup_DataSet_6.xlsx-Go_Neuron_MDD-Unnamed_177
Genes (27): ALOX15, CACNG2, CHRNB2, CYC1, DCTN2, DRD5, DYNC1H1, GATA6, GIGYF2, GPR62, IDE, ITGB1, KCNA5, KIF1C, KMT2D, NIPBL, PIK3R4, PSPH, SEC11C, SSTR5, STK38, TOB1, TRIM24, TRPC6, TRPM8, TSC1, TUBGCP6

Column: NIHMS1554664-supplement-Sup_DataSet_6.xlsx-Go_Neuron_MDD-Unnamed_178
Genes (26): ANO10, ATF4, ATXN2, C1QTNF12, CACNB3, CCND3, CPN1, CSNK1D, DPYS, ERBB2, FXYD2, GNG3, KIF1A, LRP5, LSM1, NEUROG3, OTOGL, POLR2G, PRDM9, RGS18, SCG5, SLC9A9, SRC, TACR3, TRPC1, UNC13A

Column: NIHMS1554664-supplement-Sup_DataSet_6.xlsx-Go_Neuron_MDD-Unnamed_179
Genes (27): ACTN4, ASAP2, AUH, CDK5R1, CTNNB1, EGR2, EXOC2, FAM161A, GRIN2C, HTT, IFT22, JAK1, KLK3, NAV2, NEUROD1, PELI1, PHB1, SARNP, SCPEP1, SLC26A1, SLC28A2, TRARG1, TRIM65, TRPM4, TTYH1, USP49, VPS33B

Column: NIHMS1554664-supplement-Sup_DataSet_6.xlsx-Go_Neuron_MDD-Unnamed_180
Genes (27): AKT1, ATP6V0A2, BASP1, BEST1, BMI1, DESI2, EPHA2, GABARAP, GHR, GLRA3, GLUD1, HIP1R, HSF1, HYLS1, KDM1B, NLRP7, PBX3, PKN1, PLCG2, PPT1, PSMA1, RABGAP1L, SLC5A6, SMN2, SNX7, TPCN2, VSNL1

Column: NIHMS1554664-supplement-Sup_DataSet_6.xlsx-Go_Neuron_MDD-Unnamed_181
Genes (27): AKAP12, ANO1, APIP, BRD7, BSND, COP1, CPXM2, GABRA6, GNG8, GRIN1, HOXC13, HSPG2, IFT54, INHBB, IRAK4, ITGAV, KCNJ4, KIF20A, RASGRP3, SERPINF2, SOCS1, STAT3, TPCN1, TRIM71, TTI2, TTLL6, WDFY3

Column: NIHMS1554664-supplement-Sup_DataSet_6.xlsx-Go_Neuron_MDD-Unnamed_182
Genes (27): APBB1, ARNT, ATP6V0A2, CAP1, CCKAR, CKS2, CLEC4C, CPEB1, FADD, GABRB2, GLYAT, KCNV2, KIF5B, KLK6, LITAF, LRRC38, MAP2K1, NR0B2, PLG, PROK1, RANBP2, SGO1, SLC12A7, SLC17A8, SLC40A1, TCTN1, ZC3H12A

Column: NIHMS1554664-supplement-Sup_DataSet_6.xlsx-Go_Neuron_MDD-Unnamed_183
Genes (27): AASDHPPT, ADORA1, ARF4, ASAP1, CARD11, CDC16, DEFB1, ECM1, FASTKD5, GLRA1, GMNC, HCN4, IRS2, KCNC3, KLK13, LEO1, MVB12B, NCOA5, NR3C1, NRXN1, PKHD1, PLAU, RAF1, RALB, SCN11A, SCNN1D, SLC50A1

Column: NIHMS1554664-supplement-Sup_DataSet_6.xlsx-Go_Neuron_MDD-Unnamed_184
Genes (27): ADPRHL1, AP2A1, C2CD3, CEP43, CHRM2, GPATCH3, HNMT, KCNG4, KCNMB1, KCNT2, KIF3A, MACROH2A1, MTNR1A, NLN, PER2, PGK2, PRKAR1B, PRKCB, RBPJL, SIN3A, SLC2A2, SNCA, STOML2, TRPC3, TSTD1, TUBGCP2, VASH2

Column: NIHMS1554664-supplement-Sup_DataSet_6.xlsx-Go_Neuron_MDD-Unnamed_185
Genes (27): ANO7, CASP4, CLIP1, DIO3, EFNA3, EMP2, FADD, FEN1, KCNJ9, KLHDC3, MCRIP1, METTL14, MMP19, MROH2B, NDFIP1, NKX6-1, PDGFRB, PENK, PHB1, PJA2, PTS, SCNN1B, SLC39A8, SMAD1, SNAP25, THY1, ZFYVE1

Column: NIHMS1554664-supplement-Sup_DataSet_6.xlsx-Go_Neuron_MDD-Unnamed_186
Genes (27): AMIGO1, CFAP46, CPT1C, DEK, DYDC1, EXOC4, FGD5, GABRR1, GNGT2, GRM5, HJV, KAT2B, KIF3A, LGR4, LRRC52, MAT1A, MTMR6, NKD2, OTUB1, PATL2, RHOB, SLC29A3, SRC, SYT11, TTLL3, UCN, USP45

Column: NIHMS1554664-supplement-Sup_DataSet_6.xlsx-Go_Neuron_MDD-Unnamed_187
Genes (27): ACAD8, AGTR1, AIMP1, APOBEC3D, ARC, CHRNB3, COQ7, DNPEP, DRC3, EXOC7, HAUS3, KCNAB1, KCNF1, LLGL1, MUC12, MYO1C, PDCD10, PLK2, PPM1D, PROM2, RUNX2, SCN9A, SETD5, SLC39A5, SYT4, TMEM208, TUBG1

Column: NIHMS1554664-supplement-Sup_DataSet_6.xlsx-Go_Neuron_MDD-Unnamed_188
Genes (27): ARFIP2, AVPR1B, BMAL1, BMI1, CHRNA6, CLDN5, CLEC6A, DRD5, EVC2, KCNH5, KCNJ3, MBD3L1, MEX3A, NPHP4, PCSK9, PEPD, PLK2, PRKAR2A, PTPRN2, QDPR, RNF217, SCAMP5, SCN9A, SLC9B2, SOX9, TEPSIN, VSTM5

Column: NIHMS1554664-supplement-Sup_DataSet_6.xlsx-Go_Neuron_MDD-Unnamed_189
Genes (27): BBIP1, CEP83, CHUK, CLIC4, CNTN2, EID1, EPHA1, EXOSC10, GABRG1, GNAT1, GNG8, GTF2F1, INPP5F, LANCL2, MTDH, NDUFAF2, NLGN1, PLN, RAP1GAP2, RASA2, RNF139, SLC24A4, SLC26A7, STAMBP, SYT6, TDO2, TET2

Column: NIHMS1554664-supplement-Sup_DataSet_6.xlsx-Go_Neuron_MDD-Unnamed_190
Genes (26): ATG9A, C9orf72, CARTPT, CBLB, CEP19, CHD3, CHRNA5, CLP1, DLG4, FGG, GABRB1, GNAQ, GRIK4, GRP, KLRK1, MED1, MTDH, MTOR, NIPA2, NLGN2, NOTO, PCDH9, PLOD2, UBXN6, USP22, VPS4A

Column: NIHMS1554664-supplement-Sup_DataSet_6.xlsx-Go_Neuron_MDD-Unnamed_191
Genes (26): ACMSD, BBS1, CENPB, CHRNB1, CXCL13, EIF1, FGA, FLOT2, GDF9, GRIK3, INPP5B, LRSAM1, MAPKAPK3, MBD5, MTNR1B, MUC5AC, NLGN1, NOTCH1, PCNA, ROBO2, SLC12A6, TMC2, TWF2, UBE2E1, UNC5CL, WDR81

Column: NIHMS1554664-supplement-Sup_DataSet_6.xlsx-Go_Neuron_MDD-Unnamed_192
Genes (26): ADAM12, AP3M1, ATM, CHRNB1, CLOCK, CLTB, DDAH1, DNAAF4, FGB, FOS, GRB14, GRIK2, HID1, MTSS2, MYRF, NKX2-2, PATJ, PDE6D, RAB12, RBM4, RIOX2, SCN2B, SLC30A8, SLC5A2, UBA52, VAMP2

Column: NIHMS1554664-supplement-Sup_DataSet_6.xlsx-Go_Neuron_MDD-Unnamed_193
Genes (26): ADM, ADRA2A, ANXA1, AP1G2, AP3B1, ASXL1, AZIN1, C3AR1, CCDC88A, CLPP, CTNNB1, DGKI, FSHR, GLDN, GLMN, GPER1, HCN1, IRGM, JPH2, KCNS3, MTUS2, OVOL2, PRKDC, S1PR2, SLC39A6, UNC119B

Column: NIHMS1554664-supplement-Sup_DataSet_6.xlsx-Go_Neuron_MDD-Unnamed_194
Genes (25): ALK, ATG4C, CFAP206, CNPPD1, FXYD4, GNG4, GRHL3, HDAC3, HMGA2, HNF1A, KCNC2, KCNK5, LRRC8E, MYH10, PIP4K2A, POLR2L, PRNP, RBM14, SHTN1, SLC13A5, SLC7A7, SLF1, THRA, TMEM107, VPS16

Column: NIHMS1554664-supplement-Sup_DataSet_6.xlsx-Go_Neuron_MDD-Unnamed_195
Genes (24): BEND3, C1QB, C3, CACNA1A, CEP20, CHD7, CPTP, DCC, F11R, FOXO1, GFRA2, GPM6A, ITGB1, JMJD1C, KCNMB3, KCNV1, NMNAT2, PCARE, PLEK, RAB8B, SIX1, TBX3, TLR9, TRPC4

Column: NIHMS1554664-supplement-Sup_DataSet_6.xlsx-Go_Neuron_MDD-Unnamed_196
Genes (24): AASDH, ADAM8, ATF2, BCL2, C1QA, CATSPERE, CGA, DPF2, ERC2, HP1BP3, ITPR1, KCNG3, LILRA2, PCSK2, PCSK9, PDCD4, RAPGEF6, SLC39A3, SPINK5, STXBP4, SUZ12, TADA2B, TICAM2, TMC1

Column: NIHMS1554664-supplement-Sup_DataSet_6.xlsx-Go_Neuron_MDD-Unnamed_197
Genes (24): BLOC1S5, CACNA2D4, CCNB1, CYSLTR2, EPHA4, GALR1, HPD, KALRN, KCNAB1, KCND3, MMP24, MSL2, PRKRA, PRNP, RCE1, RNF144A, RRH, SIN3B, SPIRE1, STX11, TICAM2, TMEM63C, TRPM2, UBAP1L

Column: NIHMS1554664-supplement-Sup_DataSet_6.xlsx-Go_Neuron_MDD-Unnamed_198
Genes (24): AHCYL2, ARHGAP32, BRMS1, CACNA1C, CACNG8, CCDC66, CHMP4A, ERRFI1, FOXB1, GRM7, LRRC8C, PCGF5, PCSK1, PDE3B, PSMB2, RAB11FIP5, ROCK2, RRP1B, SCG5, SMARCA4, UBE2V1, UMOD, VDAC2, ZFP36L2

Column: NIHMS1554664-supplement-Sup_DataSet_6.xlsx-Go_Neuron_MDD-Unnamed_199
Genes (23): A2M, CACNB2, CCDC172, CEP162, DVL3, F10, GART, H2AC25, HHEX, HOOK1, HOXD10, HTT, KCNA10, KCNA6, KCNMB4, LRRC8D, MAD2L2, NEGR1, NKX3-1, PRKDC, PTK2, RUVBL1, SCOC

Column: NIHMS1554664-supplement-Sup_DataSet_6.xlsx-Go_Neuron_MDD-Unnamed_200
Genes (23): AGT, ANO4, APC, ASPSCR1, ATP1B1, BLOC1S1, CD19, CD2, CHRNA9, DDAH1, HOXD13, INSL5, IRS1, KCNC2, LONRF1, LYN, MTHFR, PADI4, PLXNB1, POLR2A, PROZ, RP1L1, STMN3

Column: NIHMS1554664-supplement-Sup_DataSet_6.xlsx-Go_Neuron_MDD-Unnamed_201
Genes (22): ALDH4A1, ATG7, BICDL1, CAPNS1, CDH2, CFAP91, CNP, FLCN, FLNB, GABRB3, GLUL, KCNJ1, KIF14, MYOD1, P2RY1, PRKCA, RANBP3L, TBL1XR1, TMCO1, TNP2, TNRC18, VWC2L

Column: NIHMS1554664-supplement-Sup_DataSet_6.xlsx-Go_Neuron_MDD-Unnamed_202
Genes (22): AKAP7, CEP162, CNTNAP2, CPN2, CTNND1, CXCL13, DBNL, GABRA2, HASPIN, IL6, KCNH1, LARP1, MBD3L3, NLGN2, PIK3CD, PRRG2, RICTOR, SCN3B, SEPTIN9, SOX15, SPTBN2, UROC1

Column: NIHMS1554664-supplement-Sup_DataSet_6.xlsx-Go_Neuron_MDD-Unnamed_203
Genes (22): BLK, CBS, CCNT1, CDK10, CHRFAM7A, CIB2, CNIH2, CNOT8, CNTNAP2, ESPL1, FGF18, FOXO3, KCNE4, LDLRAD3, MASP1, MTA1, MYRIP, RGS19, SLC39A1, STXBP5, UBE2N, UNC13B

Column: NIHMS1554664-supplement-Sup_DataSet_6.xlsx-Go_Neuron_MDD-Unnamed_204
Genes (22): AHI1, AJUBA, BEND3, CATSPERD, CCND2, ERMN, F2, FGL2, FTCD, GRID2, H3C13, HTR3A, IL1RN, KCNN3, MOSMO, NODAL, NPAS4, PRNP, SH3RF2, SMURF1, SYT9, TAGAP

Column: NIHMS1554664-supplement-Sup_DataSet_6.xlsx-Go_Neuron_MDD-Unnamed_205
Genes (22): AZU1, CATSPER1, CATSPER2, CPA4, DNAH14, DYNC1LI2, GAPVD1, GAS1, GHRL, GYPC, H2AC20, HCN3, INPP5F, ITGB1BP1, KCNK13, KCNS3, NAGS, NIBAN2, NRL, RIN1, SUPV3L1, SUZ12

Column: NIHMS1554664-supplement-Sup_DataSet_6.xlsx-Go_Neuron_MDD-Unnamed_206
Genes (22): AGBL4, ARHGAP12, ASH2L, ASRGL1, AURKB, CHRNA7, DHX9, FKRP, GNG12, GRIA4, GRIN1, H2AC21, KIF5B, KIT, NEK6, OSGEPL1, PHKG2, SCNN1G, SLC20A1, STXBP1, TMOD1, VSTM5

Column: NIHMS1554664-supplement-Sup_DataSet_6.xlsx-Go_Neuron_MDD-Unnamed_207
Genes (22): ACTN4, BACE2, CACNG2, CATSPER3, CCN3, CKAP2, CNGA3, CREB3L1, DPP10, GPR27, HYAL3, KLHL40, MAPKAP1, MINDY2, MYO7A, NHLH2, PARS2, PCGF3, PER1, SNX32, TSC1, VPS16

Column: NIHMS1554664-supplement-Sup_DataSet_6.xlsx-Go_Neuron_MDD-Unnamed_208
Genes (22): ARRB1, C1S, CACNB3, CNTF, GATA5, KCNE3, MORF4L1, NDEL1, NR4A3, NUMA1, ODF2, PM20D1, PSMA1, RNF166, SCN1A, SCN3A, SETD2, SLITRK1, SNX33, TMEM17, TRH, XDH

Column: NIHMS1554664-supplement-Sup_DataSet_6.xlsx-Go_Neuron_MDD-Unnamed_209
Genes (22): BCDIN3D, BEST1, CCBE1, ECPAS, GRIN1, HAAO, HTR1D, JUP, KCNJ16, NEK9, PINK1, PRKCE, RDX, RUNX1, SATB1, SGSM1, SLC4A10, SPCS3, TMEM216, TRIM28, TWF2, UNC13C

Column: NIHMS1554664-supplement-Sup_DataSet_6.xlsx-Go_Neuron_MDD-Unnamed_210
Genes (21): ALDOB, BCL11A, CYP19A1, DNMT1, DYNC2H1, EP400, GNG5, GRIN2A, HK2, JAGN1, KCNE2, KCNJ4, LIN28B, MCOLN2, NRXN1, PPM1K, SCN4B, SPTBN5, TBC1D21, TRPM8, USP6

Column: NIHMS1554664-supplement-Sup_DataSet_6.xlsx-Go_Neuron_MDD-Unnamed_211
Genes (21): ANO6, BTG2, CACNA2D1, CHD7, CRK, DNAJB13, DUSP1, GCOM1, GMPS, H2AX, ITGB2, KCNV2, KLK14, PENK, RAB1A, SETD3, TMPRSS2, TNK1, TOP2A, TRPC1, USP20

Column: NIHMS1554664-supplement-Sup_DataSet_6.xlsx-Go_Neuron_MDD-Unnamed_212
Genes (21): ATP2A2, CNTN2, DCTN3, DNAH17, FGG, FNBP1L, HK2, JPH3, KCNA3, KLK10, MTHFD2L, NCOR2, PREPL, PRKD1, PTK2B, S100A1, SCN11A, SLC10A4, TBC1D16, UTS2R, ZNF304

Column: NIHMS1554664-supplement-Sup_DataSet_6.xlsx-Go_Neuron_MDD-Unnamed_213
Genes (21): CDC42EP5, FAAP24, FGA, GPSM1, GRIA1, HDAC2, IFT172, ITGA5, KCNA2, KCNG4, KIF13A, KLK8, NMNAT3, OR5T1, PRKAR1B, PRMT3, PROS1, RBP4, SLC10A6, TEX14, YES1

Column: NIHMS1554664-supplement-Sup_DataSet_6.xlsx-Go_Neuron_MDD-Unnamed_214
Genes (21): AIMP1, CIBAR1, DHX30, DYNC2LI1, FGB, GNG7, IMMP2L, JAK1, KCNG2, NAAA, NEUROG1, PHF2, RHBDF2, RHOH, SCNN1B, SLC26A2, SLC30A5, SMYD3, TFAP2A, TRIM6, VPS11

Column: NIHMS1554664-supplement-Sup_DataSet_6.xlsx-Go_Neuron_MDD-Unnamed_215
Genes (21): ACTR2, BCL2L14, C2CD2L, CATSPERE, CERKL, DPP6, H4C16, HADH, HIPK1, KCNAB1, KCNK4, KCNMB1, NEK1, PCGF3, PPARG, PSMC2, PTCH1, SERINC5, SLC24A2, TBC1D10B, ULK1

Column: NIHMS1554664-supplement-Sup_DataSet_6.xlsx-Go_Neuron_MDD-Unnamed_216
Genes (21): ACTR1A, ADCY5, CFAP54, CLN3, GBA1, GPS1, KCNE1, KCNK9, KIF23, MAPK8IP1, MCU, MYO1C, NOS3, PGPEP1, PLCB1, PPP3CA, PRKAA2, PROK2, RAN, SLC12A9, USP7

Column: NIHMS1554664-supplement-Sup_DataSet_6.xlsx-Go_Neuron_MDD-Unnamed_217
Genes (21): ALDH7A1, ASTL, ATG4D, C1QTNF1, CATSPER4, CRY2, EXOC6, GALR2, HAUS2, KCNMA1, LIMS1, PDX1, PRKAA1, PYHIN1, SCN9A, SCRIB, SLC25A37, SNX18, TET3, TGFBR2, ZNF335

Column: NIHMS1554664-supplement-Sup_DataSet_6.xlsx-Go_Neuron_MDD-Unnamed_218
Genes (21): ADAMTS9, ALOX15B, AMIGO1, ANKRD17, BRSK2, CLDN17, CLIC4, FABP1, FBF1, GGT7, GPR19, LAX1, LRRK2, MCRS1, MIER1, MNS1, NPFF, RGS19, SLC25A32, SLC39A4, TUBGCP4

Column: NIHMS1554664-supplement-Sup_DataSet_6.xlsx-Go_Neuron_MDD-Unnamed_219
Genes (21): ADCYAP1, BBS7, CCL11, CGB5, CHMP1A, CHRNA5, CNOT7, DYNC2LI1, GPT2, GRIN2A, KCNIP1, KCNS2, LEP, MSL1, MUC16, PF4, RBBP6, RCHY1, SLC39A12, WBP2, WDR5

Column: NIHMS1554664-supplement-Sup_DataSet_6.xlsx-Go_Neuron_MDD-Unnamed_220
Genes (21): ACTR1A, BTBD9, CACNA1D, CKB, CNNM2, CTSE, F12, FYCO1, H3-3B, KCNA4, KCNAB3, KCNIP1, LDB3, NPPA, PAX5, PIK3R4, RASGRP1, SEPTIN11, SMAD4, SPOUT1, ZC3H12A

Column: NIHMS1554664-supplement-Sup_DataSet_6.xlsx-Go_Neuron_MDD-Unnamed_221
Genes (21): AGAP5, ARL3, ASPG, CACNA1A, CACNA2D3, CAMP, CAPN7, CDKN2C, CHRNB1, DTX3L, GABRG3, H3C14, IFT70B, KDM6B, NLRP10, NPW, SLC5A12, TTLL8, UCP2, WDR5, XPNPEP3

Column: NIHMS1554664-supplement-Sup_DataSet_6.xlsx-Go_Neuron_MDD-Unnamed_222
Genes (20): AGFG1, AGGF1, CD55, CEP55, CLDN5, CNGB3, FES, GABARAPL1, GRIK4, KCNJ14, KCNJ6, NAPSA, PCNA, PFKL, PKN1, RIMKLB, SOX11, TRRAP, WDR5B, ZC3H12A

Column: NIHMS1554664-supplement-Sup_DataSet_6.xlsx-Go_Neuron_MDD-Unnamed_223
Genes (21): ATG7, CACNB4, CNTN2, ERAP1, GIGYF2, GLYATL1, KCNG2, KCNJ15, KCNS3, KIF20B, MEN1, MME, PFKFB2, PHF2, PRKCD, RALGAPA1, RGS6, SIRT3, TCHP, TMC2, USP29

Column: NIHMS1554664-supplement-Sup_DataSet_6.xlsx-Go_Neuron_MDD-Unnamed_224
Genes (21): ABHD13, ALDH1A3, CASP9, CKS2, CPLANE1, HTR1A, KCNB1, KCNK4, KCNMB3, LCK, MARS1, MBD2, MBD3L4, RIN1, RNF180, SCN2B, SRC, TLR3, TRPM2, ZNF335, ZNF365

Column: NIHMS1554664-supplement-Sup_DataSet_6.xlsx-Go_Neuron_MDD-Unnamed_225
Genes (21): ACSL3, ARHGAP1, CAPN10, CNGA1, DDI2, FN3K, GRHL1, JPH2, KCNB2, KCNG3, MIER1, OLA1, PKD1L1, PTPN11, SEPTIN12, SLITRK6, STAC3, TERT, TP53INP1, TRIM71, USPL1

Column: NIHMS1554664-supplement-Sup_DataSet_6.xlsx-Go_Neuron_MDD-Unnamed_226
Genes (21): BMPER, C5AR1, C6orf89, CEP290, CIRSR, CLOCK, CNDP2, ERCC6, FXYD4, GNG2, GPT, GRIK1, KCNE2, MAP1LC3B, NPY2R, NRXN1, RHOG, SLC12A4, SMDT1, SYTL1, VCP

Column: NIHMS1554664-supplement-Sup_DataSet_6.xlsx-Go_Neuron_MDD-Unnamed_227
Genes (21): ADAM20, ADIPOQ, ALS2CL, BBS7, CLIC6, CR1L, DACT1, DMBT1, DRC4, GPM6A, GPX1, GRIN2A, HEY1, IFT54, LDB1, LSAMP, MPC2, PHF21A, SDC4, SRR, TMEM37

Column: NIHMS1554664-supplement-Sup_DataSet_6.xlsx-Go_Neuron_MDD-Unnamed_228
Genes (21): ADAMDEC1, ASPH, CCDC40, CDKL2, CHRNB2, CNR2, CTR9, DHX9, EIF6, FGD6, GNB1L, GOT1L1, GPER1, HCAR2, ILDR2, ITPR1, KCNK3, PLCG1, SCN5A, TCTN1, TSC1

Column: NIHMS1554664-supplement-Sup_DataSet_6.xlsx-Go_Neuron_MDD-Unnamed_229
Genes (21): ABAT, ADAM30, ANO10, CACNA2D4, CDKN1A, CR1, CRTAP, CYS1, ENSA, ESPN, H2AJ, KCND3, LRRC55, METTL3, NOS3, PIK3R4, POC1B, PRMT6, SCRIB, SOD1, TTC5

Column: NIHMS1554664-supplement-Sup_DataSet_6.xlsx-Go_Neuron_MDD-Unnamed_230
Genes (21): ANO5, BMP8A, BRIP1, CACNA1C, CCL13, CFAP74, CNTN2, DND1, HARS1, INPP5B, JCAD, KDM4E, NEDD1, ORAI2, P2RX2, PACSIN3, PIWIL1, SNAPIN, SRC, TPP2, TTLL3

Column: NIHMS1554664-supplement-Sup_DataSet_6.xlsx-Go_Neuron_MDD-Unnamed_231
Genes (21): ACTL6A, ADAMTS8, CARD16, CNKSR1, FOXL2, GRIN2C, KCNA6, KCNK7, KCNQ3, KMT2B, KYAT1, PPP1R12C, PRCD, PRKAR1B, PSMC3, RBM14, RGMA, RITA1, S100A10, SNAP47, SPRED1

Column: NIHMS1554664-supplement-Sup_DataSet_6.xlsx-Go_Neuron_MDD-Unnamed_232
Genes (20): ADRA2C, ARIH1, BBIP1, CTSL, EID1, FZD9, GATA4, HIF1AN, HMCN1, KCND2, KCNH6, KCNJ1, PAH, PLCB1, PSENEN, REN, S100A6, SACK1C, TCHP, TPCN2

Column: NIHMS1554664-supplement-Sup_DataSet_6.xlsx-Go_Neuron_MDD-Unnamed_233
Genes (20): AGTPBP1, BRCA2, BSND, C1QTNF12, CEP250, CFI, CHRNA9, GATM, GNAT3, KCNE4, KMT2B, PAX5, PDE4B, PLEKHF1, RGS6, SKIL, SNAPIN, STK39, SYT2, TMEM100

Column: NIHMS1554664-supplement-Sup_DataSet_6.xlsx-Go_Neuron_MDD-Unnamed_234
Genes (19): ADAM19, ADARB1, BBS4, C12orf76, CATSPERZ, CDK9, CGB8, CLCNKB, CTPS1, EFNA5, HAX1, IQGAP3, KCNK13, LRRC38, OPA1, PLK1, PRMT1, RAB5A, SERPINB7

Column: NIHMS1554664-supplement-Sup_DataSet_6.xlsx-Go_Neuron_MDD-Unnamed_235
Genes (19): ADAP2, CATSPER1, GNAT3, HTT, KLF4, MAPK7, NLRC5, PIP4K2C, PISD, PLA2G6, PSEN2, QARS1, SCN10A, SCNN1D, SLC26A6, SLC30A6, TMF1, TSKS, USP30

Column: NIHMS1554664-supplement-Sup_DataSet_6.xlsx-Go_Neuron_MDD-Unnamed_236
Genes (19): AGTR1, AGXT, ARC, BECN1, CATSPER3, CFHR1, CHRNA7, EFNA5, ENDOG, ESPL1, KATNB1, KCNT2, NR5A1, PAM16, PRKCB, RFX6, STAC3, TAS2R46, WDPCP

Column: NIHMS1554664-supplement-Sup_DataSet_6.xlsx-Go_Neuron_MDD-Unnamed_237
Genes (19): APTX, ASPRV1, CARNS1, CRIPTO, CSNK1D, EXOC6B, FBXO22, GREM1, KCNE3, KCNJ9, KCNQ5, MTOR, PRKG1, PRKN, SCN3A, STXBP5L, TAS2R43, TRAP1, USP15

Column: NIHMS1554664-supplement-Sup_DataSet_6.xlsx-Go_Neuron_MDD-Unnamed_238
Genes (18): CPM, DMRT1, FFAR3, GNG10, GRIN1, ILDR1, INPP5F, KCNIP4, KCNJ16, LRRC52, NAIP, NTF3, POLR2G, RALB, STAT5B, STIM1, TBCD, TRAF2

Column: NIHMS1554664-supplement-Sup_DataSet_6.xlsx-Go_Neuron_MDD-Unnamed_239
Genes (19): CAPN9, CARD18, CEP131, CLCNKA, DNAJC25-GNG10, DYNLL2, EPHA5, GPR52, IRS2, KCNF1, MCOLN2, PAFAH1B2, PHYKPL, PIN1, RASA3, SCN4B, SPAG16, TFAP2A, TMIGD2

Column: NIHMS1554664-supplement-Sup_DataSet_6.xlsx-Go_Neuron_MDD-Unnamed_240
Genes (18): ADAM9, ANO6, ARAP1, CACNA2D1, CFAP206, DDO, KCNJ11, KCNJ3, KRT1, LYN, MSRA, PHLDB2, SMAD4, SNCA, TICAM1, TPCN1, USP37, YAP1

Column: NIHMS1554664-supplement-Sup_DataSet_6.xlsx-Go_Neuron_MDD-Unnamed_241
Genes (17): AGAP4, ANGPTL4, CRHBP, DPP4, GABRG1, GIGYF2, IRS1, JPH3, KCNA3, MYZAP, SESTD1, SHMT1, SMAD6, TMEM108, TPGS1, TUBA4A, USP44

Column: NIHMS1554664-supplement-Sup_DataSet_6.xlsx-Go_Neuron_MDD-Unnamed_242
Genes (15): ATF4, CACNA1E, CPLX2, CTNNB1, GABRB1, GTF2B, KCNA2, KCNJ11, MBD5, MTHFR, MVB12A, RALGAPA2, SCRN1, SLC25A28, UBE2V2

Column: NIHMS1554664-supplement-Sup_DataSet_6.xlsx-Go_Neuron_MDD-Unnamed_243
Genes (16): ADAMTS7, DOCK4, GABRD, GRIK3, HNRNPD, HTR3C, PCSK9, PIM3, PLK4, RIMKLA, SLC24A2, SNCA, STAT3, TBC1D28, VDAC1, VIP

Column: NIHMS1554664-supplement-Sup_DataSet_6.xlsx-Go_Neuron_MDD-Unnamed_244
Genes (16): ADRB2, ATXN1L, CLCN1, COL4A3, DALRD3, EGFR, FAM3D, KCNG2, LEF1, MCU, MYO10, OTOP1, PRKACB, PRKRIP1, PRTN3, TANK

Column: NIHMS1554664-supplement-Sup_DataSet_6.xlsx-Go_Neuron_MDD-Unnamed_245
Genes (16): CCNT1, CRH, DCDC2, EFNA1, FOXN4, GLDC, GRIK2, KCNE1, KCNMA1, LRRIQ4, NME7, PLXNB2, PTK2, SELENOP, SELENOT, YME1L1

Column: NIHMS1554664-supplement-Sup_DataSet_6.xlsx-Go_Neuron_MDD-Unnamed_246
Genes (15): ARL2, CALHM4, CDKN2D, CXCL10, DCANP1, DTL, KCNIP1, LONRF2, PDX1, PFAS, RGPD4, SLC28A1, SYBU, USP20, VWC2

Column: NIHMS1554664-supplement-Sup_DataSet_6.xlsx-Go_Neuron_MDD-Unnamed_247
Genes (16): CAMK2G, CATSPER4, FARSA, GSN, HCN1, INS, JTB, KCNA4, KCNS2, NPR1, PFKFB3, PSMB7, SHC2, SMARCC2, TBC1D9B, TIFAB

Column: NIHMS1554664-supplement-Sup_DataSet_6.xlsx-Go_Neuron_MDD-Unnamed_248
Genes (16): ASTN2, ATP2B2, CEP170, CTSV, CXCL8, DOC2B, GABRG3, GLUD1, JDP2, KCNA5, KCNK5, KMT2B, PIPOX, RNF139, SHISA6, STMN3

Column: NIHMS1554664-supplement-Sup_DataSet_6.xlsx-Go_Neuron_MDD-Unnamed_249
Genes (14): BAHD1, CAPN11, CDC42SE1, CLDN4, HMCN2, INSR, KCNJ14, KCNV1, PRKCSH, PSEN2, SEPHS2, SLC6A1, SMAD1, TCF7L2

Column: NIHMS1554664-supplement-Sup_DataSet_6.xlsx-Go_Neuron_MDD-Unnamed_250
Genes (14): ADM, CACNA1D, CACNB4, CALM2, INPP5E, LATS1, NCOA2, RYR1, S100A10, SEMA3E, SOCS5, TH, TINAG, TMC1

Column: NIHMS1554664-supplement-Sup_DataSet_6.xlsx-Go_Neuron_MDD-Unnamed_251
Genes (14): ATP2A1, CACNA2D3, DYNC1LI1, KCNK4, LIN7C, MTOR, NFATC1, OAZ2, PARD3, PDGFD, PRCP, TRIM8, TRPV6, USP3

Column: NIHMS1554664-supplement-Sup_DataSet_6.xlsx-Go_Neuron_MDD-Unnamed_252
Genes (14): ADD3, ARHGEF15, BOD1, CACNA1H, GGH, KCNB2, KCNJ6, LRG1, NQO1, POLG, PTEN, SYT8, TMEM63C, TRAF3

Column: NIHMS1554664-supplement-Sup_DataSet_6.xlsx-Go_Neuron_MDD-Unnamed_253
Genes (14): ABCD2, ADO, C3AR1, CHRNG, DLG2, DRD2, FICD, GRID1, HAUS6, KCNJ15, TICRR, TMPRSS4, TOP2A, VDAC2

Column: NIHMS1554664-supplement-Sup_DataSet_6.xlsx-Go_Neuron_MDD-Unnamed_254
Genes (14): ADI1, CACNB2, CCL11, CEP78, CHML, FER, GATA6, GRIN2A, LLGL1, MMP7, SCN8A, SIDT2, SLC34A2, TRIB1

Column: NIHMS1554664-supplement-Sup_DataSet_6.xlsx-Go_Neuron_MDD-Unnamed_255
Genes (14): CCDC81, DOC2A, EPS8, GCH1, INPP5B, KCNC2, LRRC8B, MMP20, PELP1, PRL, SCN5A, SLC25A21, SLC30A2, SNX33

Column: NIHMS1554664-supplement-Sup_DataSet_6.xlsx-Go_Neuron_MDD-Unnamed_256
Genes (14): ABAT, ADRA2A, AGAP6, CNNM4, DST, GABRB3, KCNMB2, LRRC55, MMP27, MMRN2, PLK3, RAF1, TP53, TTC12

Column: NIHMS1554664-supplement-Sup_DataSet_6.xlsx-Go_Neuron_MDD-Unnamed_257
Genes (14): AFMID, CACNA1E, CCDC15, FBXW8, ITPR1, KCNH8, MMP13, PTPRM, RACK1, SCN3B, SLC13A3, TRIM5, UHMK1, ZNF750

Column: NIHMS1554664-supplement-Sup_DataSet_6.xlsx-Go_Neuron_MDD-Unnamed_258
Genes (14): BNIP3, CACNA1C, CBX4, CHEK1, CUL5, DENND1B, KCNB1, KCNQ3, PLEKHH2, RYR2, TARS3, TMPRSS13, TRIM22, VEGFB

Column: NIHMS1554664-supplement-Sup_DataSet_6.xlsx-Go_Neuron_MDD-Unnamed_259
Genes (14): ARHGAP19, CALM1, CASP1, CHRFAM7A, DNAI4, FEZ1, JUP, KCNJ12, P4HB, PKD1L1, RNF152, SLC25A4, SMAD4, TBC1D14

Column: NIHMS1554664-supplement-Sup_DataSet_6.xlsx-Go_Neuron_MDD-Unnamed_260
Genes (14): ARL2, ASPNAT, BRD4, CASP5, CD34, G6PC2, GRIN3A, HTR3A, KCNK12, PCNA, RILPL2, SLC5A11, SMCR8, UTRN

Column: NIHMS1554664-supplement-Sup_DataSet_6.xlsx-Go_Neuron_MDD-Unnamed_261
Genes (14): ADAM10, CASP9, CATSPER2, DNAAF1, HYKK, KCND2, KCNE2, KLRK1, LEP, NOS1AP, PFKM, PRDM15, SCLT1, ULK1

Column: NIHMS1554664-supplement-Sup_DataSet_6.xlsx-Go_Neuron_MDD-Unnamed_262
Genes (14): ARHGEF38, ATP13A2, BICD1, CHRNA7, CLCA2, DPYD, GJA1, KCNH7, MAGEF1, MICAL2, RERE, SACM1L, SCNN1G, UCHL1
